Source: Rummagene, which extracts columns of genes from supplementary tables. Genes are given as human symbols even where the study used another organism, and not in the table's order.

Genes (20): FOSL2 PTP4A1 MCL1 MDM2 MMP15 IGF1R TUBB BLCAP NFKB1 IP6K2 HNRNPA1 CDK2 NOVA1 STAT5A SKI BCL6 TRPC3 ZNF689 SLC7A11 CDC25A
Column: 13008_2025_Article_170.nxml-Table_1-Target

Paper: PMC12599061
